Paper: PMC4808335
Gene lists read by software from the paper's tables and supplementary files (Rummagene). Names were converted to human gene symbols, whatever the organism studied; row order is not kept.

Column: v1.xml-Table_1-Unnamed_4
Genes (7): CD8A, IL7R, CD4, CD69, SELL, CD38, CCR7
